Paper: PMC6739739 (part 1 of 3)
Gene lists read by software from the paper's tables and supplementary files (Rummagene). Names were converted to human gene symbols, whatever the organism studied; row order is not kept.

Column: mmc4.xlsx-D20_0_01_CTIP2targets-Unnamed_1
Caption: activity, Ca2+ transport, and cation channel activity were significantly dysregulated in our CTIP2KO datasets (**Table S3**)  Table S3. Known CTIP2 Target Genes in CTIP2KO DEGs, Related to Figures 2, 3, and S3
Genes (53): ADAM11, ADGRV1, ATG7, BCAR3, BRD4, CACNB2, CDH23, CFLAR, CHD6, CPT1B, DDX28, DEPDC1B, DNAJC1, EPHA3, FAF2, FHIT, FMN2, FOXP1, FPGS, GLB1, HERC3, HIVEP2, ID3, IPMK, IQGAP2, KLF8, LDLR, LNX2, MAPK10, MAST2, METTL1, MYCL, NAV1, NCALD, PASK, PML, PRPS2, PSD2, RAPGEF1, RHBDL3, RLF, SH3RF3, SLC12A8, ST6GALNAC5, SYT7, TBC1D24, TCF12, TMX4, TRPM8, UBTD1, ZBTB17, ZFP41, ZNF250

Column: mmc4.xlsx-D40_0_01_CTIP2targets-geneName
Genes (61): ADAM11, ADAMTS6, ADD3, ADGRV1, ASIC2, AZIN2, BRD4, CACNB2, CDH23, CHRM3, CNGA3, CPT1B, DEPDC1B, DUSP16, ECT2, FAF2, FMN2, FOXP1, FPGS, FYCO1, GAL3ST1, HERC3, HEXD, HIVEP2, HLTF, IPMK, IQGAP2, IRAK4, KCNK2, LDLR, LNX2, MAPK10, MAPK6, MOCOS, NCALD, NRBP2, NRG3, PIP5K1B, PKN3, PML, PPP4C, PRKCE, PSD2, RAB3IL1, RAPGEF1, RNF11, RNF216, RPS6KA5, SCP2, SH3RF3, SHC1, SLC24A2, SLC24A3, SYT7, TBC1D24, TCF12, TENM2, TRPM4, WDR41, ZBTB43, ZER1

Column: mmc5.xlsx-2_MSN20_HD_genes-geneName
Caption: This analysis indeed revealed genes co-regulated by CTIP2 and mHTT at both time points (**Table S4**)  Table S4. Summary of HD Dataset Enrichment and Functional Annotation Analysis of the CTIP2KO-HD DEGs, Related to Figure 4
Genes (1904): AARS1, ABCA2, ABCB9, ABCC4, ABCD4, ABHD3, ABHD4, ABL1, ABLIM3, ABRAXAS1, ACACA, ACACB, ACADSB, ACBD6, ACLY, ACO1, ACP1, ACP6, ACSL3, ACSL5, ACSS1, ACTA2, ACTL6B, ACTN1, ACTR3B, ADA, ADAM11, ADAMTS18, ADAMTSL4, ADCY2, ADCY6, ADCYAP1R1, ADGRA2, ADGRB1, ADGRG6, ADGRV1, ADHFE1, ADK, ADRA2A, AGGF1, AGO1, AGO2, AGO3, AGPS, AHCYL1, AHNAK, AHSA1, AJAP1, AKAP13, AKR1A1, AKR1C1, AKR1C2, ALCAM, ALDH1A1, ALDH1A3, ALDH9A1, ALX3, AMMECR1L, AMOTL1, ANAPC7, ANGPTL2, ANK3, ANKFY1, ANKH, ANKRD33B, ANKRD50, ANKRD9, ANLN, ANO6, ANOS1, ANXA11, ANXA2, ANXA6, AP1AR, AP1S1, AP3M1, AP4S1, APAF1, APBA1, APLP2, APOE, APP, ARF3, ARF4, ARF5, ARFGAP3, ARHGAP10, ARHGAP31, ARHGAP6, ARHGAP8, ARHGEF2, ARHGEF25, ARHGEF3, ARHGEF37, ARHGEF4, ARID1A, ARID2, ARIH1, ARMCX2, ARMH4, ARNT, ARPC2, ARPC3, ARPP21, ARRB1, ARRDC2, ARRDC4, ASCL1, ASIC1, ASNS, ASPH, ASRGL1, ASS1, ATAD2, ATAD2B, ATF7, ATF7IP, ATG4C, ATM, ATP1A2, ATP1B1, ATP2A2, ATP2B4, ATP2C1, ATP5F1A, ATP5F1C, ATP5MG, ATP5MJ, ATP5MK, ATP5PB, ATP5PD, ATP5PO, ATP6V0B, ATP6V1E1, ATP6V1F, ATP8A1, ATP9A, AUTS2, B2M, B3GALT2, B3GNT2, B4GALT1, BAALC, BACH2, BAG1, BAIAP2L1, BAMBI, BANP, BASP1, BAZ1B, BAZ2A, BAZ2B, BBLN, BBX, BCAM, BCAN, BCAR3, BCAS4, BCAT1, BCL2, BCL2L11, BCL9, BCLAF1, BDNF, BEX2, BFSP1, BICD1, BICD2, BID, BIRC2, BLM, BMP1, BMP2, BMP6, BMP7, BMPR1A, BNIP3, BRCA1, BRCA2, BRD2, BRD3, BRD4, BRD8, BRIP1, BRK1, BRPF3, BSCL2, BTBD7, BTG1, BTG2, C11orf87, C11orf96, C19orf33, C1orf198, C1orf21, C1orf54, C2CD3, C2orf42, C2orf72, C5orf22, C5orf63, C6orf62, CA11, CA2, CACNA1C, CACNA2D2, CAD, CADPS, CALHM2, CALM2, CALN1, CALU, CAMK1D, CAMK2B, CAMK2N1, CAMTA1, CAP1, CAPG, CAPN5, CAPNS1, CAPS2, CARD10, CASK, CASKIN2, CASP2, CASP3, CASP6, CASZ1, CAT, CAVIN3, CBFA2T3, CBL, CBLB, CBX8, CCDC12, CCDC77, CCDC8, CCDC80, CCHCR1, CCKBR, CCNA2, CCND2, CCNG2, CCNJ, CCNO, CD109, CD44, CD59, CD63, CD81, CD9, CDC25A, CDC25B, CDC42, CDC42EP3, CDC42EP4, CDC45, CDC6, CDCA2, CDCP1, CDH11, CDH13, CDH2, CDH20, CDH23, CDH4, CDH6, CDK1, CDK18, CDK2, CDK4, CDK5RAP2, CDK9, CDKN1C, CDKN2B, CDO1, CELF2, CELSR2, CELSR3, CEMIP2, CENPF, CENPI, CETN3, CFH, CFI, CFL2, CGGBP1, CGNL1, CHAF1A, CHD1, CHD5, CHD6, CHD7, CHERP, CHL1, CHN1, CHN2, CHORDC1, CHP1, CHRDL1, CHRM1, CHRNB4, CHST2, CHST3, CHST8, CHTF18, CIB2, CIP2A, CIRBP, CKB, CLCN3, CLCN4, CLDN1, CLIP3, CLK1, CLK2, CLN5, CLSPN, CLTB, CLU, CNKSR3, CNNM3, CNOT6L, CNTRL, COG4, COL11A1, COL11A2, COL15A1, COL16A1, COL27A1, COL2A1, COL3A1, COL5A1, COL9A3, COLGALT1, COMT, COPA, COPS3, CORO1A, CORO2B, COX11, COX15, COX4I1, COX5B, COX6A1, COX6C, COX7A2, COX7A2L, COX7B, COX7C, COXFA4, CPA4, CPD, CPE, CPLX1, CPLX2, CPOX, CPXM2, CRABP1, CRB1, CREB5, CREBBP, CREG2, CREM, CRH, CRIM1, CRISPLD1, CRKL, CRTAC1, CSK, CSMD1, CSPG4, CSRNP3, CTIF, CTNNB1, CTNND1, CTNND2, CTSB, CTSL, CTSZ, CUEDC1, CUX2, CX3CL1, CXCL12, CXXC4, CXXC5, CYCS, CYFIP2, CYP1B1, CYP39A1, CYTL1, DACH1, DACH2, DACT1, DACT2, DARS2, DAXX, DAZAP2, DBP, DBT, DCAF13, DCAF5, DCC, DCLK1, DCLRE1A, DDAH1, DDI2, DDIT4L, DDX10, DDX17, DDX24, DDX28, DDX42, DDX52, DEAF1, DECR1, DEK, DENND2A, DENND2B, DEPDC1, DIAPH2, DICER1, DIP2B, DKK2, DLC1, DLG2, DLGAP2, DLGAP4, DLL1, DLX5, DLX6, DMKN, DNAJA1, DNAJB1, DNAJB2, DNAJB9, DNAJC1, DNAJC2, DNAJC5, DNAJC7, DNM3, DNMT1, DNPEP, DOCK4, DOCK6, DOK6, DPH1, DPM1, DPP3, DPP6, DPP7, DPPA4, DPYSL2, DPYSL3, DRAM1, DSCAML1, DSG2, DSP, DSTN, DTL, DTX3L, DUSP12, DUSP14, DUSP18, DUSP3, DUSP6, DVL2, DYRK3, DYSF, E2F2, E2F6, EBF2, EBF3, EBNA1BP2, ECE1, ECHDC1, EDEM3, EDN1, EED, EEF1A2, EEF1D, EEF1E1, EFEMP2, EFHD2, EFNA4, EFNB2, EFS, EGLN1, EGLN3, EGR1, EHBP1L1, EHD2, EHMT1, EIF3E, EIF3F, EIF3L, EIF4A2, EIF4EBP2, ELAVL1, ELF2, ELK3, ELMO2, ELMOD1, ELN, ELOVL2, EMC3, EMID1, EMILIN2, EML1, EML2, EMP1, EMP3, ENAH, ENC1, ENO1, ENPP2, ENTPD1, EP300, EP400, EPB41L3, EPB41L5, EPCIP, EPHA4, EPHA7, EPHB2, EPOP, EPS8, EPS8L2, ERBB2, ERCC5, ERGIC1, ERGIC3, ERI2, ERRFI1, ETS1, ETV1, ETV5, EVA1A, EVC, EXD2, EXO1, EXOC6B, EXOSC1, EYA2, EYA3, EZH1, EZR, F11R, F2RL2, FABP3, FADS1, FADS2, FAIM2, FAM184A, FAM219B, FANCD2, FANCG, FANCI, FANCL, FARP1, FAS, FASN, FAT3, FAT4, FBLIM1, FBLN2, FBLN5, FBN2, FBXO10, FBXO2, FBXO30, FDPS, FER, FGD1, FGD6, FGF13, FGF17, FGFBP3, FGFR3, FH, FHIT, FHL1, FIGNL2, FJX1, FKBP10, FKBP1A, FKBP1B, FKBP3, FKBP4, FKBP8, FKRP, FLII, FMN2, FMNL3, FMR1, FNDC4, FNIP2, FOXO1, FOXP1, FRAS1, FRZB, FST, FSTL3, FSTL4, FTCD, FTH1, FUOM, FXYD5, FXYD7, G3BP2, GABARAPL1, GABBR1, GABRA2, GABRA5, GADD45G, GALK1, GALNT1, GAMT, GARRE1, GAS1, GAS7, GASK1B, GATM, GCNT1, GCNT2, GDAP1L1, GDF6, GDNF, GEMIN6, GFUS, GINS4, GJA1, GKAP1, GLDC, GLE1, GLI3, GLIS2, GLO1, GMPPB, GNAI2, GNAL, GNAO1, GNAQ, GNAS, GNB5, GNG11, GNG4, GNL1, GOPC, GPC1, GPC5, GPCPD1, GPD2, GPI, GPM6B, GPR26, GPR27, GPR85, GPRC5B, GPRC5C, GPSM2, GPT2, GPX1, GPX3, GPX4, GRB2, GREB1L, GRIA1, GRIA2, GRIA4, GRIN1, GRIN2B, GRIN2C, GRM4, GRM7, GRN, GSN, GSPT2, GSTA4, GSTCD, GSTO1, GTF2E1, GTF2H2C, GTF2I, GTF3C5, GTPBP1, GTSE1, GYS1, GZF1, H1-0, H2AZ1, H2BC12, HABP4, HADHA, HAPLN1, HAPLN3, HARS1, HBEGF, HCCS, HDAC5, HECW1, HELLS, HELZ, HERC1, HERC3, HES1, HES6, HEXA, HEXB, HGSNAT, HIF1AN, HIGD2A, HINT1, HIP1, HIP1R, HIPK1, HIPK2, HIRIP3, HIVEP1, HIVEP2, HK2, HLA-B, HLA-C, HLA-DQB1, HLA-E, HMGCS1, HMOX2, HNRNPA1, HNRNPU, HOMEZ, HPCA, HPS1, HPSE2, HRK, HS2ST1, HS3ST3B1, HS3ST4, HS6ST2, HSD17B11, HSD17B4, HSD17B7, HSP90AA1, HSPA1B, HSPA8, HSPB8, HSPH1, HTRA1, HUWE1, HYCC1, ID4, IDO1, IER5, IER5L, IFI16, IFI27, IFI27L2, IFI44, IFI44L, IFITM1, IFITM10, IFITM3, IFNGR2, IFRD1, IGF2BP1, IGFBP7, IGFBPL1, IGLON5, IKBKE, IKZF2, IL13RA1, IL17RB, IL1RAP, IL1RAPL2, IL4R, IMPDH2, INA, INCENP, INHBA, INKA2, INPP4A, INPP5D, INPP5F, INPPL1, INSIG1, INSM1, INSM2, INTS7, INVS, IPO7, IPO8, IQGAP2, IRAG1, IRAK1, IRF2, IRF2BP2, IRF7, IRS2, ISG15, ISL1, ITFG1, ITGA1, ITGA11, ITGA2, ITGA3, ITGA9, ITIH5, ITM2C, ITPA, ITPRID2, JAM2, JAM3, JPH2, JRKL, KANK2, KAT2B, KATNIP, KAZN, KBTBD4, KBTBD6, KBTBD7, KCNC1, KCNC3, KCNF1, KCNG1, KCNH1, KCNIP4, KCNJ10, KCNJ5, KCNK15, KCNN2, KCNN3, KDM6B, KHDRBS3, KIAA0040, KIAA1549, KIAA1549L, KIF19, KIF1A, KIF1B, KIF20A, KIF21A, KIF26B, KIF4A, KIF7, KIFAP3, KIFC1, KIFC2, KIRREL3, KLF13, KLF16, KLF3, KLF5, KLF8, KLHL13, KLHL25, KMT2A, KMT2D, KNTC1, KPNA2, KREMEN1, KRT8, KYAT3, L3MBTL3, LAMA4, LAMB1, LAMC2, LAYN, LCA5, LDB2, LDHA, LDLR, LFNG, LGALS1, LGALS3, LGALS3BP, LGI1, LHFPL4, LHFPL6, LHX1, LIF, LIMCH1, LIMD1, LINGO1, LITAF, LLGL1, LMAN2L, LMF1, LMNB1, LMO3, LNPK, LOXL2, LOXL3, LOXL4, LRAT, LRATD2, LRBA, LRP11, LRP8, LRPAP1, LRRC1, LRRC10B, LRRC32, LRRFIP1, LRRTM2, LSM2, LSS, LTBP2, LUC7L, LUC7L3, LY6E, LY6H, LYRM4, LZTS3, MAFK, MAGEA4, MAGED1, MAGI2, MAL, MAL2, MANBA, MAP1B, MAP3K4, MAP3K7, MAP3K9, MAP6, MAP6D1, MAP7, MAPK1, MAPK4, MAPK8IP2, MAPKAP1, MAPKAPK3, MAPT, MASP1, MASP2, MAST1, MASTL, MAT2B, MATCAP1, MBD6, MBNL2, MBOAT1, MCL1, MCM10, MCM4, MCUB, MDH2, MDK, MED13, MEGF10, MEGF6, MEIS1, MEIS2, MEIS3, METTL15, METTL9, MEX3C, MEX3D, MFAP1, MFAP2, MFGE8, MGA, MGAT4A, MGAT4B, MGMT, MGST3, MICALL1, MICALL2, MID1, MIDN, MINDY1, MKLN1, MKNK2, MLH1, MLH3, MLLT3, MLLT6, MMP14, MMP2, MMS22L, MMUT, MOK, MORC2, MORC4, MORF4L2, MPDZ, MPPE1, MRC2, MRPL12, MRPL15, MRPL21, MRPL3, MRPL33, MRPL41, MRPS15, MRPS18C, MRPS35, MSI1, MSMO1, MSRB2, MST1, MSX2, MT2A, MTFP1, MTM1, MTOR, MTPN, MTURN, MUS81, MUTYH, MVP, MXRA5, MXRA8, MYBBP1A, MYC, MYCN, MYO10, MYO18A, MYO5A, MYO5B, MYO5C, MYOF, MYRF, N4BP1, NACA, NACAD, NALF2, NAP1L1, NAXE, NBEA, NCALD, NCAM2, NCAPD3, NCAPH, NCBP1, NCDN, NCKAP5, NCKIPSD, NCOA3, NCOA6, NCOR1, NDFIP2, NDRG2, NDRG3, NDST3, NDUFA1, NDUFA3, NDUFA5, NDUFA6, NDUFAB1, NDUFB10, NDUFB4, NDUFB6, NDUFB8, NDUFB9, NDUFC2, NDUFS3, NDUFS5, NDUFV2, NECAB1, NECAB2, NEDD1, NEDD8, NEDD9, NEK1, NEK4, NEK7, NEK9, NELL2, NEUROD1, NEUROG2, NEXN, NFASC, NFATC3, NFATC4, NFIA, NFYA, NGLY1, NHLH1, NHLH2, NHSL1, NIBAN2, NINJ1, NIT1, NKAIN1, NKAIN4, NLGN1, NME1, NME2, NOL3, NOL6, NONO, NOS1, NOTCH1, NOTCH3, NPC1, NPC2, NPTN, NQO1, NRARP, NRIP3, NSD1, NTM, NTNG1, NTSR1, NUCB2, NUMA1, NUP160, NUP210, NUP214, NUP58, NUP98, NUS1, ODC1, ODF2, OGA, OLFM1, OLFML2A, OLIG2, ONECUT2, OPCML, OPRL1, OPTN, ORAI3, ORC4, OSBPL10, OSBPL8, OTUD7B, OTULIN, OTULINL, OVCA2, P2RY1, P4HA1, P4HA2, PAFAH1B3, PAG1, PAH, PAK1, PAK6, PANK1, PAPLN, PAPSS2, PARM1, PARP1, PARP14, PARP9, PATZ1, PAX6, PBX3, PCBP2, PCCA, PCDH1, PCDH10, PCDH11X, PCDH17, PCDH19, PCDH20, PCDH7, PCDH8, PCDHA6, PCDHB12, PCF11, PCK2, PCP4, PCSK2, PDCD4, PDCD5, PDCD7, PDE1C, PDE4DIP, PDGFB, PDGFRB, PDHB, PDIA5, PDK1, PDK2, PDLIM3, PDP2, PDS5A, PDZRN3, PEAR1, PEG10, PELI1, PER1, PFDN1, PFDN4, PFKFB3, PFKFB4, PFKL, PGAM1, PGAP3, PGK1, PGM2, PGRMC2, PHACTR3, PHC3, PHF19, PHF3, PHF6, PHGDH, PHIP, PHLPP1, PHYHIP, PHYHIPL, PIANP, PIGA, PIGB, PIGM, PIGT, PIM1, PIPOX, PITPNM3, PKIB, PKIG, PKM, PKP2, PLA2R1, PLAG1, PLAT, PLCB1, PLCB3, PLCD1, PLCE1, PLCH1, PLD3, PLEKHH1, PLIN3, PLK2, PLOD2, PLP2, PLPPR2, PLS3, PLTP, PLXNA4, PLXNB1, PLXNB3, PLXND1, PMP22, PNPLA3, PODXL, PODXL2, POFUT4, POGZ, POLA1, POLA2, POLD3, POLE4, POLQ, POLR2K, POMT1, PON2, POPDC1, POU3F1, POU3F3, POU3F4, PPARGC1B, PPIA, PPIH, PPL, PPOX, PPP1R14C, PPP1R1B, PPP1R2, PPP1R3E, PPP1R9A, PPP2R2B, PPP2R2C, PPP4R4, PRDM15, PRDM16, PRDM2, PRDX3, PRDX4, PRDX6, PRELP, PREX1, PRICKLE1, PRICKLE2, PRIMA1, PRKAB2, PRKAR1B, PRKCSH, PRKCZ, PRKD1, PRKD2, PRKDC, PRMT2IP, PRMT6, PRMT8, PRNP, PROCR, PROS1, PRPF8, PRPH, PRPS2, PRR36, PRRG3, PRRT3, PRRT4, PRTFDC1, PRUNE2, PSD2, PSMA3, PSMB7, PSMC3IP, PSMD12, PSMD5, PSPH, PSRC1, PTAR1, PTBP2, PTGS2, PTHLH, PTK2, PTN, PTPN13, PTPN21, PTPN9, PTPRB, PTPRG, PTPRH, PTPRJ, PTPRM, PTPRN2, PTPRT, PTPRZ1, PUDP, PURA, PWP1, PYCR2, PYGM, PYROXD2, QSER1, QSOX2, RAB11A, RAB11FIP4, RAB13, RAB15, RAB23, RAB2B, RAB3C, RAB40B, RABAC1, RABGAP1, RAC3, RACGAP1, RACK1, RAD51, RAD52, RALGAPA2, RALGAPB, RAMP1, RAN, RAP2B, RAPGEF1, RAPGEF3, RAPH1, RARA, RARRES2, RASA1, RASA3, RASAL2, RASD2, RASGEF1A, RASGRF1, RASSF2, RASSF3, RASSF4, RAVER1, RB1, RBBP7, RBFOX1, RBL2, RBM10, RBM14, RBM15, RBM20, RBM24, RBM27, RBM5, RBMS1, RBMS2, RCAN3, RCN1, RDH10, REC8, RECQL5, REEP2, RELN, RFC5, RFWD3, RFX2, RFX3, RFX4, RGR, RGS2, RGS20, RGS5, RGS8, RHBDD1, RHBDL3, RHOC, RHOU, RIC3, RIMOC1, RING1, RNASEL, RNASET2, RND2, RNF112, RNF168, RNF2, RNF20, RNF7, ROBO2, ROR1, RPA1, RPA2, RPL13A, RPL14, RPL15, RPL23A, RPL29, RPL31, RPL35A, RPL38, RPL4, RPL6, RPL7A, RPRM, RPS11, RPS23, RPS3, RPS6KA1, RPS6KA2, RPS6KA3, RRAS, RRBP1, RRM1, RRM2, RRN3, RSPO1, RSPO3, RSRP1, RTKN, RTN4RL1, RUNX1T1, RUNX2, RXRA, RYR3, S100A10, S100A11, S100A13, S100A4, S1PR2, SACS, SAFB, SALL1, SALL2, SALL3, SANBR, SAP30, SAT1, SATB1, SAXO6, SCD, SCG3, SCN1A, SCN2A, SCPEP1, SCUBE3, SDC2, SDC4, SDCBP, SDCCAG8, SEC14L6, SEC16A, SEC23A, SEC23B, SEC24C, SEL1L3, SELENBP1, SELENOM, SEMA3A, SEMA3F, SEMA6D, SENP5, SEPTIN9, SERPINB6, SERPING1, SESN2, SFXN4, SGK3, SGO2, SGPP2, SH3BP5, SH3GL2, SH3GL3, SHCBP1, SHFL, SHISA2, SHISA4, SHISA9, SHISAL1, SHMT2, SHPRH, SHTN1, SIAE, SIPA1, SIPA1L1, SIX3, SIX5, SKIL, SKP2, SLAIN1, SLBP, SLC16A2, SLC16A3, SLC17A6, SLC20A1, SLC25A25, SLC25A3, SLC25A6, SLC27A3, SLC2A10, SLC2A3, SLC30A5, SLC35A2, SLC35E4, SLC35F2, SLC38A3, SLC39A4, SLC41A1, SLC4A8, SLC5A3, SLC6A15, SLC7A2, SLC7A8, SLC8A1, SLC8A3, SLCO1A2, SLCO5A1, SLIT2, SLIT3, SLITRK4, SLU7, SMAD3, SMARCA2, SMARCA5, SMARCE1, SMC1A, SMC2, SMC4, SMOC2, SMTN, SMYD4, SNAI2, SNAP25, SNN, SNRPD1, SNRPD2, SNRPD3, SNTA1, SNTG1, SNX18, SNX32, SOCS2, SORBS2, SORCS3, SORD, SORL1, SORT1, SOS1, SOS2, SOX11, SOX12, SOX13, SOX21, SOX5, SOX8, SOX9, SP1, SPARC, SPARCL1, SPATA13, SPC24, SPHK1, SPINT1, SPINT2, SPOCK2, SPOCK3, SPON1, SPOP, SPPL2A, SPR, SPRY2, SPTB, SRCAP, SRCIN1, SREBF1, SRM, SRP72, SRRM4, SRSF5, SS18L1, SSC4D, SSRP1, SSTR1, SSTR2, SSX2IP, ST18, ST6GALNAC5, ST6GALNAC6, ST7, ST8SIA3, STAC, STARD4, STAT2, STEAP3, STIL, STIP1, STK10, STK32B, STK38, STK4, STMN2, STXBP2, STXBP4, STXBP6, SUFU, SULF1, SULT4A1, SUPT4H1, SVIL, SYN3, SYNCRIP, SYNE1, SYNE2, SYNGR3, SYNPO, SYNPR, SYP, SYT10, SYT7, SYTL5, TAC1, TACC1, TACR1, TAF1, TAF4, TAF5, TAF9, TAFA5, TAGLN, TAPBP, TARBP1, TBC1D1, TBC1D5, TBCCD1, TBCE, TBR1, TCF12, TCF19, TCF4, TCFL5, TENT5B, TEP1, TET2, TGFA, TGM2, THNSL1, THSD4, THTPA, TIMELESS, TIMM23, TIMM50, TIMP1, TIMP3, TJAP1, TJP1, TLCD5, TLE2, TLE3, TLE4, TLE5, TLE6, TLR5, TM9SF2, TMC6, TMEFF1, TMEFF2, TMEM106C, TMEM109, TMEM132B, TMEM132C, TMEM169, TMEM179B, TMEM245, TMEM42, TMPRSS5, TMSB10, TMSB15A, TNC, TNFAIP3, TNFRSF10D, TNFRSF19, TNIP1, TNKS2, TNRC6B, TOB1, TOB2, TOM1L1, TOMM20, TOMM22, TONSL, TOP1MT, TOX, TP53INP1, TPBG, TPD52, TPD52L1, TPM1, TPM2, TPM3, TPM4, TPP2, TPST1, TPX2, TRA2A, TRAF1, TRAF5, TRANK1, TRAPPC6B, TRH, TRIB3, TRIM2, TRIM22, TRIM26, TRIM28, TRIM4, TRIM45, TRIM56, TRIM9, TRIP10, TRIP6, TRRAP, TSLIG1, TSPAN17, TSPAN2, TSPAN7, TSPO, TTC14, TTC9B, TTC9C, TTLL9, TUBB2A, TUSC3, TUT7, TYK2, UBA1, UBE2E2, UBE2G1, UBE2G2, UBE2H, UBE2J1, UBE2L6, UBE2T, UBE2V2, UBE3A, UBE3B, UBTF, UBXN7, UGCG, UGGT1, UGT8, UHRF1, UHRF2, UNC13B, UNC5B, UNC5C, UNC5D, UNC93B1, UPF3A, UQCRFS1, UQCRH, USE1, USH1C, USP19, USP21, USP28, USP3, USP31, USP37, USP42, USP54, UST, UTRN, UXS1, UXT, VANGL2, VASH1, VAT1L, VCAM1, VCL, VEPH1, VEZF1, VIM, VLDLR, VMP1, VPS51, VWA5A, WDFY3, WDR13, WDR27, WEE1, WIZ, WLS, WNT10A, WNT2B, WNT7B, WNT8B, WSCD1, WWC1, WWTR1, XBP1, XPO1, XPO5, XRCC2, YBX3, YKT6, YPEL2, ZBED3, ZBTB10, ZBTB20, ZBTB34, ZBTB8A, ZC3H12C, ZCCHC2, ZCCHC3, ZCCHC8, ZDHHC11, ZDHHC16, ZDHHC2, ZEB1, ZFAND6, ZFHX2, ZFP36L1, ZFP36L2, ZFP62, ZFP64, ZFR, ZFTA, ZFYVE16, ZFYVE26, ZHX1, ZIC2, ZNF106, ZNF117, ZNF160, ZNF177, ZNF200, ZNF211, ZNF215, ZNF217, ZNF219, ZNF233, ZNF24, ZNF248, ZNF274, ZNF281, ZNF292, ZNF319, ZNF322, ZNF334, ZNF345, ZNF365, ZNF385B, ZNF395, ZNF397, ZNF404, ZNF431, ZNF449, ZNF473, ZNF48, ZNF486, ZNF503, ZNF514, ZNF532, ZNF558, ZNF562, ZNF599, ZNF608, ZNF615, ZNF618, ZNF619, ZNF649, ZNF681, ZNF718, ZNF730, ZNF737, ZNF747, ZNF770, ZNF804A, ZSWIM5
